Gene lists read by software from the paper's tables and supplementary files (Rummagene). Names were converted to human gene symbols, whatever the organism studied; row order is not kept.

Genes (1106): RAB1B, LAMA4, EDEM1, PPFIA1, RBL1, HSPH1, RPL7, CCDC170, ZNF236, BMP5, RFC3, COG6, POLQ, IER3IP1, IL1RAP, B3GALNT2, PTGS2, FAM169A, DPY19L3, MEFV, ZGRF1, ESF1, NBAS, ATRIP, CMAS, NXPE3, UBAP1, RPS6KA5, MRPL19, SCN9A, KLC1, TMTC4, PSMD1, U2SURP, GART, PAPOLG, KIF14, SLC25A33, UTP11, VAMP5, PHYH, ANXA7, SH3YL1, SEMA5A, PHLPP1, KLKB1, BTBD2, GOLM2, UST, PRPF39, TTF2, RAB21, CEP85L, TENT5A, ITCH, ZNF280D, TENM3, DMXL1, CCDC33, NIPSNAP2, NAALADL2, FRMPD1, RNF10, DDHD1, CEP76, CUL4A, PUM3, EYA2, SCN2B, ZC3H10, CCDC180, SREK1, SIPA1L2, IMPACT, EIF1B, BRIP1, NEU1, SLC9A8, SLC22A3, TSFM, SYNE1, SLC2A13, CTDSPL2, IL18R1, TMEM150C, TM6SF1, NUFIP1, ICA1L, DISP1, SLC12A6, PLPP1, CCDC138, THUMPD2, SLC71A1, SNRNP48, METTL8, DROSHA, EPHB2, HELLS, ATPAF2, ARHGAP10, ARPC2, TMEM87B, CADPS, WDR1, TAF2, NDUFC2, USP7, CYB5R4, IMMT, NDUFA3, EIF5B, ZNF573, SCRN3, PTGER3, RNLS, NOL4L, SYCP2, SAMSN1, EIF4E, MRPL13, SLC25A27, RIC3, NCKAP1L, APOL1, LYST, MAK16, PARP9, RNF215, SOX4, NEIL3, SLC30A7, PRMT9, CSE1L, CHN2, FREM2, IK, DENND4C, SLC25A26, TNRC18, SHPRH, ORC2, CDC6, MRPL15, RBM39, MTUS1, EIF2A, ARHGAP15, DCTN4, GSKIP, KIAA1586, RBBP6, SLC7A11, PTPRD, ILDR1, UBE2F, TBK1, ABCD2, NUBPL, THAP6, TRAK2, USPL1, ABHD18, EIF3B, ANKIB1, RIC8B, SEC14L5, PRR14L, DEPDC5, BLOC1S2, PHF14, POU2F1, RAD23B, ZBTB25, HSPA4L, YBX1, PARVG, GLYR1, GAREM1, ASAP1, RAD51B, LARP1B, XRN1, CBX3, ZNF141, C9orf72, TMEM161B, PDS5B, PSPH, MYO10, CENPP, CEP135, ZNF79, GALNT5, SH3RF1, TSR1, ROCK2, ZNF217, C11orf65, DPY19L4, MCUB, BDNF, CCNF, NOP2, AFG1L, SLC20A2, HMGB1, DSP, SASH1, GPAT3, GABRB2, DNAH5, STK32A, FRMD4B, USP13, NUP35, CENPU, TNKS, ELL2, PLA2R1, DIAPH1, SLC25A13, AVL9, LGALS3, GTF2E2, EIF2AK1, MYO5A, SLC1A3, L2HGDH, ERCC8, LTN1, PFDN5, FERRY3, STRN3, CUBN, PCDH17, CATSPERB, CHORDC1, BBS7, NBR1, ARMC10, WBP4, LTBP1, DGLUCY, RWDD2A, ABCF1, KPNA3, BBS5, ZFYVE9, PIGL, MAP3K4, YAP1, MARK3, DOCK7, DCAF13, NQO2, SMAP1, MGA, CASP8, RPAP3, TMBIM6, ITSN1, GDA, IQCH, ZNF169, TET2, USP8, PRELID3B, MYBPC1, ADAMTS6, SASS6, SERAC1, XPOT, HIF1A, CRY1, ITPRIPL2, CDC16, RTTN, TATDN3, CDYL, TICRR, CA14, CCDC157, NEK3, KLF5, SNX17, SNRNP40, TPX2, ABLIM1, SGSM2, CDH17, FRK, NUP42, ATP8A1, HERC6, RNF19B, PDS5A, INTS8, GLS, STAB2, COQ3, STIM2, MED12L, POLR3B, TVP23A, RAI1, DAPP1, TBC1D5, FHAD1, ACADM, FAM216A, ATOSA, GPR85, ETV7, BICDL2, CFAP298-TCP10L, RAPGEF6, PSME3IP1, ALS2, CRTAM, GOLIM4, MMP20, LGALS8, HCFC2, EIF2B3, MTMR3, H2AJ, CCT8, HACE1, MTRF1, RAB3D, AGA, DYM, NFIA, SNX7, FSIP1, DNAH7, CYFIP1, PAQR3, LSM14B, C8orf76, ETFBKMT, TTC13, TTC1, ADGRE5, GCFC2, NEK1, COL9A1, JKAMP, NOPCHAP1, ABCA10, TRHDE, REV3L, RPAIN, KLHL23, MINDY2, MRPS5, CDK5RAP2, APOA2, MRE11, UBAC2, PBLD, RBM34, MARCHF6, DDX18, ARPC3, ADGRE1, FGD6, SGIP1, PDE10A, MEIS2, ERO1A, CFAP53, STRBP, TRMT44, YTHDC2, RNF5, RPF2, IPO7, SCLT1, DPM1, ATG2B, CATSPERG, LGR4, ANLN, COL19A1, NBEAL1, TRAPPC5, VPS36, PRKDC, PRPF18, IL10RB, ARID2, CSPG5, USP15, RIGI, ATP9B, CCDC18, WDR35, GTF2A2, PCDHGA5, LRIG2, LCORL, SEC24D, ARHGAP28, ITGA9, CDC42BPA, FUBP3, PRPF6, SEC63, EIF4E3, NFATC2, TM9SF3, RHNO1, CSDE1, TARBP1, MMS22L, VPS53, FANCD2OS, CPS1, NCAPG, CRHR2, MYH11, STAT4, ADH1C, PCNX4, UGDH, DMXL2, ASB14, TMEM177, PTPRM, ACTL6A, INPP4B, NDUFV2, DDX60, CFAP298, C2orf15, ZNF253, INTU, NF2, COPA, ME1, KYNU, ARFGEF1, GNPTAB, LIAS, RC3H1, MYO6, SRPK1, WRN, ADAM10, SON, VPS41, SRGAP1, DDI2, ARMH1, BMPR2, SLAIN1, AP4M1, OGA, DECR2, UBA2, TMEM63A, ZNF480, MTMR11, YBEY, RAB1A, ALPK1, SEC31A, CSMD1, ZC3H14, TMX3, BRMS1L, ANXA10, MAP3K20, WDFY3, WDR41, BIRC6, MTAP, TAF15, SAXO6, UTRN, ICA1, KIF11, KCTD20, EREG, PRR5L, ZMYM2, TXNL4A, CHODL, FASLG, PACRGL, DYNC2H1, SEH1L, MKRN2OS, PTPRK, ARMH4, CEP295, CRCP, CMKLR1, NDFIP2, ZWILCH, ARL14EP, RIC1, SAR1B, SCFD1, KMT2E, ADGRL3, DYNC1I2, TPM4, PKNOX1, TTLL5, GLMN, TOR1B, LAMP1, TGFBR2, ATP13A3, ANXA11, STYX, MIS18BP1, UGT1A8, DBT, GSR, ENTPD5, RBM27, TNFRSF9, TTC12, UGT8, TTC38, CCT7, SESN1, GIPC1, PSMA1, RPP14, ACOT11, WDR19, FGD2, TTC3, IL34, MAPKAP1, CUL1, QTGAL, DONSON, TARS3, SPDL1, SLC12A2, ZCCHC8, EML5, ATP9A, FLOT1, ARSK, B4GALT6, USP37, NIPBL, MED15, TIAM1, NRAS, DOCK8, ETS2, CTSC, RPL31, DPP4, EXOSC8, WDR54, MRPL45, SOX6, HHLA2, PAIP1, MLLT6, SLC44A4, PHKB, IPO11, C4orf46, IPO5, TRIM69, SLC66A3, MPP7, MED13L, ACP1, RGS12, CPE, B2M, DOCK10, ULK4, RPL4, APBB1IP, ERCC6, TANC1, DCBLD1, ELN, ADHFE1, PSTK, AK7, VOPP1, PIGU, BUB1, ATN1, WDHD1, RSU1, SPICE1, TSN, A1CF, DAP3, JMJD1C, FABP1, MCM7, PROSER2, MET, PDHX, CHST11, TYW5, KIAA1328, RAB6A, IQGAP2, DEPDC1, TRMU, ATOH1, TBC1D19, DNAJC13, RPN2, TNRC6B, DHRS12, RPS21, SOSTDC1, COMMD7, ADAMTS9, NFXL1, GIMAP2, CTSV, ABCC5, WFDC3, BARD1, COQ6, MANBA, TAPT1, GSTA4, PUS7, ELL3, TOR3A, CTSH, POLE2, FGD4, DLGAP5, DHX9, TBC1D8, HUNK, HEXA, ARFGEF2, C2CD3, RAB5B, DLG1, MYO5C, RAB3GAP2, SEMA3C, PIAS2, FNBP1, ACOT8, TNKS2, SNRPC, PDCD6IP, CCDC171, TNFAIP8, KARS1, GGH, UMODL1, JAK2, RABGAP1L, TRIO, GRK4, FANCI, COPG2, FAHD1, SNRPD1, PIWIL4, IPO8, RBFOX1, ERAP2, MIPOL1, SMCHD1, NCOA3, KIAA1217, FOXP1, RAD50, WTAP, ASPH, KCNRG, SEPSECS, IBTK, AFTPH, ENPP3, ALKAL1, RB1CC1, ITGAX, AGO3, KMT2C, SRP9, ATP2B1, STXBP5, SAAL1, TRAPPC4, GPATCH1, DDR1, RALGAPB, EVI5, MSRB3, PAN2, CENPE, MELK, RHOB, LLPH, FRAS1, CHAF1B, FUS, SRP54, DEPDC4, PTCH1, METTL14, LRRC27, ANTXR2, UBR1, RAB27A, MCTP2, COL21A1, NAA25, TSLIG1, ZSWIM7, CCDC88A, EXO1, HYAL1, NCOR1, TMEM163, MAP3K5, IQCB1, ALPK2, TRDMT1, PDK1, SLC17A5, SYCP3, HNRNPK, USP30, CYTIP, ZNF433, DSG1, MTFMT, SMARCC1, DICER1, CEP192, SLC16A10, CANX, CCDC47, MUC13, PRRC1, PRIMPOL, LYRM2, PHF20, ST7, CHPT1, MED19, CDCA7, MMUT, KIF5B, IFT54, CREBBP, DNAJC16, IL17RC, REXO5, AIF1L, ZFC3H1, BTNL9, DOCK4, ASCC3, MIER3, RAD54B, ASPM, POMP, SUPT20H, BZW2, TRIB2, UNC50, CFTR, GDI2, TTI2, ZDHHC14, PLEKHH1, DNAH6, ESR2, GABRP, PYGL, IKZF2, SNX21, AKAP10, EXD2, USP34, CNTN3, CENATAC, PPIA, NCOA6, SYT17, ZC2HC1C, INTS12, TRAPPC8, STK4, TRIP12, VSIG2, TNIP3, CDK5RAP1, GLG1, RAE1, DEPDC1B, PARK7, ASPRV1, ADGRV1, PKHD1, GTPBP8, PABPC1, VPS13A, SLC18B1, MTCL2, SCLY, ALG9, RPS27L, TMEM263, RBM6, ESCO2, FNTB, RPAP2, LIMCH1, USP48, ARL3, WDR88, STK38, FAM227B, LAPTM4B, DNTTIP1, CHD1, BMAL1, HSP90AB1, PSMD7, FANCD2, ITPRIPL1, ITGB3BP, GNL3, MTPAP, RBM26, TRIM5, FAM161A, UBA5, YTHDC1, SLC28A3, SMAD4, KNTC1, CYB5B, TIPRL, COX18, PON3, DLST, RFC5, TRAPPC6B, RNGTT, FAM114A1, SGCE, SANBR, RMND5A, HM13, ELP4, XPO5, ARV1, ACTMAP, ARFGAP2, CCNT1, ACADSB, CERT1, OTUD4, DNAH10, DCTN2, PDE5A, ARHGAP11A, CFL2, LRPPRC, PIGN, ICE2, APOC1, URI1, MAP3K13, DFFB, CEP250, BLM, PLK4, NPAT, RWDD4, FUT2, CD48, LRP1B, BABAM2, ESRP1, YWHAZ, LNX2, GMEB1, ATAD5, ESYT2, DNAH2, HOMER2, PIBF1, LRRC36, HLA-DQA1, ANAPC7, TC2N, RNF157, RAP1B, PRKAR1B, CCT6B, MT1X, RPL30, DPY30, XRRA1, EIF3E, SEC24A, FAM91A1, ACSL5, RYR3, TRPC4AP, NXPE1, PSMB5, CNOT6L, VAV3, RTKN2, GARRE1, ASB3, KLHL28, ESCO1, MPHOSPH8, FYB1, UBAP2L, CD226, CPNE1, APAF1, PRPF19, RELCH, PKHD1L1, ALDH6A1, QPRT, SMG7, EPS15, CSPP1, TTN, TXNDC9, ST7L, NCOR2, ACLY, PDLIM5, TTC5, CAMK2B, TRIM37, CUX1, EYA3, KIF6, CCPG1, SLC60A2, HOXD8, SPAG1, STAU1, ELF1, COX6B1, DTNBP1, HNRNPA2B1, C19orf38, TDRD9, MIER1, TEX9, ZFAND3, SLC5A1, NFAT5, MOGAT3, ATP6V0E1, LBR, REG1A, CARMIL1, SSBP3, TCP11L1, SLC26A3, P2RX7, PCMT1, TBC1D12, ELP1, NFKB1, RNF114, EML6, ANO1, ERO1B, RPS27A, SRBD1, TBC1D1, KNOP1, PKN2, TAGLN2, RAD21, DOCK9, SKIC3, KLHL2, RPRD1A, VPS54, ZFR, WIPI2, PBK, UHRF1, SLC38A11, ZNF266, COP1, FHIP1A, FAM107B, ARAP2, MPHOSPH9, RHEB, RECQL5, CEP70, CCNB2, TFDP1, KLF10, SOD2, DLG2, TMEM135, OSCAR, NLRC3, CTSW, FER, CLASRP, KNL1, CENPN, TRPA1, EPG5, KCNN2, EPCAM, INKA2, SP100, UBA6, APOB, ARHGAP29, MTHFD1, PLEKHA3, NELFCD, PNO1, CEACAM7, ANO10, PDE4D, PIGB, MASTL, VAPA, FAM81A, SMOC2, NEBL, EIF3J, VDAC1, CCDC150, BAG1, TRIP11, ERI2, PRKCB, NOCT, PLCB4, SSC5D, SF3B1, SLC44A2, CNOT1, TMEM106A, ZNF17, LRRC8C, ARHGAP21, PTPN22, VPS37A, GSPT1, PTPRT, PRPF40A, GXYLT1, SGCB, KIF13A, ADAM9, MRPL3, BEND3, CENPK, DOCK5, RCHY1, NAPG, SLC35F5, UBR5, KDELR2, GEMIN2, KIF1B, ADGRG6, CTNNBL1, BRK1, CENPL, ATP5F1E, MDM2, NEURL4, SNX24, ZDHHC20, OPA1, TTC27, COL24A1, NEDD4L, DTL, SDHC, ATP6V1D, CDKL3, COA6, UBE2R2
Column: supplementary_table_1_bbaf219.xlsx-CRC-gene; supplementary_table_3_bbaf219.xlsx-CRC-gene

Genes (348): IQCB1, RPS6KA2, ESAM, EFCAB7, ADAM10, CFAP221, KLHL5, KCNRG, SNAPC3, BCKDHB, C2orf42, PCTP, SCGN, NCAPD3, TNKS2, SLC25A13, IMPG1, NEIL3, HARS2, APOE, LRRC40, MYO10, CENPE, SLC23A2, RTTN, PAQR3, JAKMIP1, NLN, LRRIQ1, GON4L, RAB3GAP2, B3GLCT, FREM2, LGALS8, THRB, SMAD1, PRDX3, BRCA2, PCNX4, SLC35F5, ABCF1, COXFA4L3, NRCAM, SAMM50, DUS2, TRIO, ZNF280D, BRD8, CEP164, PCDHGA2, ASPM, ILKAP, LAMA4, ETFBKMT, IFNG, FAT1, TTN, APBB1IP, NIPBL, DEPDC1B, GPR180, ACACB, DLAT, ASAP1, SGK3, VCP, LTN1, SRBD1, NCAPG, ADAMTS18, UGP2, GOLGA7, TLN2, C6orf136, PCNT, RNF10, NAE1, R3HDM2, CCNA2, TRUB1, RIC8B, PTPN22, METTL25, LIN9, PRDM2, GFM1, LMAN1, KALRN, HIBCH, GLS2, SLC10A1, CEP128, GTF2A2, SH3RF2, IL7, SLC35A1, TOMM40, ROBO2, AGPAT1, PCDHGA1, NUP58, DNAH10, CHRNE, CHUK, NGLY1, ZWILCH, CUX1, RERE, PHF20, CYP4F12, RABGAP1L, VOPP1, SKIC3, IPO13, HELLS, POLR1B, PLK4, MUC15, PCDHGA5, EIF4E, RNF20, RELCH, LTBP3, DBT, VPS4B, MTIF2, ESYT3, CASKIN2, MYH15, TPMT, PCDHGA6, TRIB2, A2M, WDR47, TNNT3, RBPMS, BPIFB1, C11orf65, RPAP2, PCDHGB3, ABCC4, SLCO1B1, MMS22L, FBXO22, RNF5, COPS4, SCN11A, CCDC171, NAB1, FIG4, MYO5C, SEC31A, RALGAPB, TTC38, LONRF1, ESCO2, WDR36, CYB5R4, ARV1, MARCKS, SLC26A5, ASPH, IPMK, IL34, TGFBR2, THUMPD1, CEP152, FIP1L1, GSR, NCOA6, LAMC1, CERT1, HIP1, UMPS, TMCO1, ADGRE1, SCAI, SLITRK3, CA13, TOM1L1, PGAP1, MT1H, INTS9, DDX20, COQ3, IL20RA, SMARCAD1, CIBAR2, GRSF1, DNAJC17, CEP83, TNFRSF18, EIF2B3, ERLIN2, STYX, ZNF518A, CDK7, SCO1, ITM2B, CHD3, KNOP1, SUPV3L1, NFXL1, FOXF2, CSPP1, TP53BP2, SESN1, ZNF660, ATP6V0A4, RNF19B, MYH10, CACHD1, DNAAF9, DIABLO, GTPBP8, ELAPOR2, AIM2, CASP5, RNF215, GPR21, CNOT2, TRIM59, KPNA5, KIF11, CD8B, PRTFDC1, WDR41, RNF24, LAMP1, RAP1GDS1, TTF2, ABHD8, TNFRSF11A, DQX1, IL27, RPF1, PRPF18, RPAIN, GPD2, L2HGDH, POLR2J, ZNF197, SMOC1, LARS2, PIAS2, SLC7A2, CCDC13, RECK, BRIP1, PON3, ZCCHC4, ARFGAP2, MZT1, STAP2, CCDC66, POFUT1, SLC25A38, NMD3, MTAP, TRMT44, PDE10A, RAB3D, CPE, SLC26A4, TMIGD3, IARS2, NOC3L, HSPH1, SPATA18, DPF3, PARP11, NUB1, NDUFC2, PPP1R10, RAD51AP1, USP48, RIOX2, GLMN, CCDC157, CRTC1, COBLL1, FAM81A, ERBIN, CTNNBL1, UBA2, ZNF354A, AIP, GEMIN2, FNTB, SCN9A, PCDHGB2, SLC22A9, SLC12A2, EPC2, NRBP1, GARRE1, MTFR1, SCFD1, SLC9A8, RCOR1, DMRTA1, BACH1, SEC63, ETNPPL, ATRIP, FBRS, RPP14, WDR12, HADH, CAB39L, POR, USP8, CTSC, KLHL28, ACTN2, PHACTR4, CD226, PLEKHH2, PIAS4, RWDD4, RETREG1, POGZ, NCOA3, MTREX, DNTTIP1, NAA25, MRE11, CCNF, COL24A1, TTC14, MFSD8, B3GALNT2, CATSPER3, ATP8A1, TUBGCP5, ICE2, CYP20A1, CORT, DST, OTUD4, SMAD4, ADAM9, RO60, UBA6, VSIG2, CHAF1B, SLC1A3, MYO5B
Column: supplementary_table_1_bbaf219.xlsx-STAD-gene; supplementary_table_3_bbaf219.xlsx-STAD-gene

Genes (99): LTN1, UBA2, MEIS1, BLTP3B, FXR1, ABCF1, MSH6, PRELID2, KIF13B, SPC24, CEP164, PRKDC, LMAN1, ZMYM4, NEO1, COX16, ZBTB41, NINL, SDF2, TXNDC9, THADA, TLCD4, BRPF1, TAF9, RAB3GAP1, PSMF1, KCNK1, ZKSCAN7, ERAP2, HMGN1, TAFA5, IARS2, TESPA1, TNKS2, PDLIM5, PALD1, NSF, GALC, NTAQ1, TTC6, CDK5RAP1, ATP5F1E, AGA, RIOX1, GTF2A1, ERAP1, PRRC1, PDS5A, ANO10, UCHL1, ZFP3, KLC4, GPATCH1, LAPTM4B, SPAG16, CASD1, ADAM32, CAMK2D, SENP7, PRTFDC1, ANKRD31, RFC4, HDAC2, ASPH, TFAP2C, NPTX2, SEC31A, NRAP, TFAM, IFT122, RELN, VOPP1, PRKCI, SMAP1, MTMR14, IREB2, FAM120A, LIPJ, SHOC1, FAHD1, MRE11, DCAF10, MBD4, ALDH9A1, TRAPPC4, MARK3, NT5DC1, RBM6, DYNC1I2, RALGAPB, EXT1, FAM120AOS, SKIC3, MLH1, ATXN7L1, PPM1B, THRB, RNLS, WIPI2
Column: supplementary_table_1_bbaf219.xlsx-UCEC-gene; supplementary_table_3_bbaf219.xlsx-UCEC-gene

Genes (1088): AVL9, APOB, BTBD2, CNOT1, ACTL6A, PYGL, TRIP12, DSG1, NEK3, SMAD4, TEX9, AIF1L, SLAIN1, WBP4, TSN, CNTN3, MTMR11, DNAH5, ADAM9, RWDD4, CUBN, RTKN2, RNGTT, COQ3, PPIA, PDE5A, SEC14L5, EIF3E, GRK4, TNRC18, TNKS, MED19, DNAH6, ASPRV1, CNOT6L, SAXO6, SMG7, NF2, WDR35, TNFAIP8, SEPSECS, HELLS, KIAA1217, CRY1, DICER1, KLF10, ANTXR2, DISP1, COL19A1, TENT5A, ZSWIM7, ARAP2, TNKS2, PTPRD, PAPOLG, CYTIP, SLC60A2, RAB3GAP2, WTAP, ZNF17, RHOB, PSME3IP1, RPF2, FGD6, MARCHF6, NCOA3, SMOC2, RIC1, JKAMP, GDA, PTPRK, ZNF236, CDK5RAP1, MRPL15, DLST, RAD51B, CDC42BPA, KLHL28, USP8, ADGRE5, DMXL1, FRMPD1, SYCP3, CCNF, PTPRM, ARHGAP29, PIGB, ST7, SLC1A3, RHNO1, IPO7, CEP135, REV3L, SREK1, PKHD1, ACTMAP, UTP11, HUNK, GLMN, ELP1, MTRF1, MYH11, WDFY3, ARHGAP10, MIER1, CHST11, TMEM163, PKN2, TRPA1, TBK1, SLC25A33, DBT, BEND3, TXNL4A, ANXA7, C8orf76, CA14, KLKB1, LGALS8, PTPRT, PDE4D, MED13L, GTPBP8, MYBPC1, MTHFD1, SP100, CCT6B, ITSN1, XRRA1, RBM34, TYW5, ASCC3, LTN1, UGT1A8, CENPU, RPAP2, TMTC4, AKAP10, RPS6KA5, KPNA3, USP48, MRE11, SGSM2, ADGRE1, PDCD6IP, POLR3B, VAV3, DOCK5, ANLN, RNF215, NUP35, LBR, ZNF141, CCNB2, L2HGDH, PIWIL4, TSFM, VSIG2, WIPI2, PRPF6, MAP3K4, CCDC18, UBAP1, PIGL, SANBR, IPO5, SH3YL1, WDR88, GSKIP, GPAT3, STRN3, PRKCB, OPA1, DONSON, ASAP1, ZNF253, FUT2, SRBD1, SAMSN1, EXOSC8, SLC44A4, ZFAND3, ERO1B, CCPG1, TICRR, TTN, PCMT1, ALS2, COL24A1, USP7, ICA1L, ZNF280D, RWDD2A, BABAM2, FANCD2, EPCAM, FAM227B, ARMC10, ADGRL3, USP15, LARP1B, ERCC8, EREG, SCN2B, ACOT8, NDUFV2, CDH17, PHF20, SMARCC1, ICA1, BBS5, MET, RNF19B, PKHD1L1, IL18R1, ALDH6A1, TRAPPC4, MTCL2, DHRS12, CYFIP1, APAF1, SEC31A, USP30, PROSER2, APOL1, CD226, RNF157, CCDC171, FANCI, TENM3, TMEM87B, SRGAP1, ANKIB1, CSE1L, RAB1B, DEPDC4, ATN1, ENTPD5, TC2N, ORC2, RPRD1A, BZW2, YTHDC1, LNX2, HOXD8, DPP4, CUL1, KCTD20, PDE10A, ZGRF1, SLC66A3, SIPA1L2, NXPE1, CEP192, USP37, ARFGEF2, FAM81A, PHF14, PRKDC, CENPK, CHN2, NOCT, SESN1, UST, SPAG1, GART, CCDC157, FER, DOCK7, MTMR3, ZFYVE9, ASB14, TNRC6B, TRHDE, ETV7, TTC38, RABGAP1L, PABPC1, SLC28A3, NOL4L, UBR5, CDK5RAP2, CANX, RELCH, DLGAP5, PIGN, CENPN, ATP8A1, RAB5B, NUFIP1, UBE2R2, VPS41, CPS1, POU2F1, RPL4, KIF11, CHPT1, COX18, CFL2, DYNC2H1, CASP8, NBAS, TAPT1, GARRE1, ETFBKMT, MED15, SEC24D, IL17RC, ANAPC7, ST7L, BAG1, LRIG2, DNAH7, TBC1D12, CARMIL1, TFDP1, RMND5A, LIAS, SOX4, CDYL, TMEM177, CSMD1, STK38, DPY19L4, BRIP1, TRIM5, SLC44A2, TTC12, PRELID3B, KIF6, DEPDC5, ARHGAP15, MMP20, MED12L, ZFR, SLC17A5, TMX3, GNL3, ACLY, MCM7, MMS22L, FOXP1, SDHC, SRP9, GMEB1, UMODL1, CYB5B, DROSHA, URI1, CCDC138, LGR4, SLC35F5, SLC12A6, PACRGL, PARK7, PAQR3, SYNE1, SASH1, MYO5C, WDR54, ARPC2, IKZF2, EDEM1, BRMS1L, ABLIM1, SSBP3, STRBP, PIAS2, TDRD9, STYX, SOD2, C19orf38, UBA5, CFAP53, PTGER3, XPOT, LTBP1, VOPP1, PPFIA1, BLM, ATRIP, P2RX7, PHLPP1, CEP76, MELK, SRP54, A1CF, HCFC2, GTF2E2, REXO5, PLEKHH1, ZNF433, RAPGEF6, IMMT, MAP3K5, GXYLT1, DLG2, PFDN5, INTU, EIF3B, SCLY, DPY30, PLEKHA3, BARD1, SYCP2, ARFGEF1, IFT54, SMCHD1, EIF2A, DCTN4, RAD50, HLA-DQA1, SEC24A, NCKAP1L, WDR19, MIER3, BUB1, SPICE1, CCT8, CSPG5, ZFC3H1, NELFCD, TCP11L1, MPHOSPH9, KIF13A, RHEB, SLC20A2, BLOC1S2, RAB3D, TBC1D19, FAM169A, FAM91A1, CEP295, TTI2, PRR5L, FASLG, SLC30A7, H2AJ, SNX21, ELP4, MOGAT3, NPAT, NXPE3, TTF2, NBEAL1, CEP85L, ATOSA, IQCB1, GOLM2, NOP2, EYA2, ESCO1, HHLA2, UHRF1, UGT8, NOPCHAP1, PRMT9, CFAP298, ARMH4, HOMER2, COL21A1, DDR1, DDX60, CCDC170, ASPM, FSIP1, UBA6, DDHD1, TRAPPC6B, SEMA3C, RAD21, CEACAM7, ACOT11, EVI5, ETS2, THUMPD2, POMP, SON, FRMD4B, HNRNPA2B1, TRAPPC5, PKNOX1, BTNL9, WDHD1, MEFV, COPG2, HACE1, YWHAZ, UBA2, RIC3, NAPG, CTSH, PARVG, SEC63, ACP1, CDKL3, MTFMT, ELL2, DAP3, MIPOL1, SLC22A3, NEBL, BIRC6, SLC26A3, BMP5, PTPN22, SEMA5A, B4GALT6, MTPAP, RB1CC1, PRKAR1B, SRPK1, MPP7, ITGA9, ATP5F1E, ALPK2, DOCK8, IL10RB, ARL3, DEPDC1B, THAP6, TM6SF1, ERI2, LYST, STIM2, MYO10, SERAC1, CSPP1, MAPKAP1, NCOR2, TIAM1, CRHR2, HSPH1, NUP42, CEP250, ITPRIPL1, TMEM135, DFFB, PCDHGA5, NFAT5, ESF1, INPP4B, ERO1A, CRTAM, MYO6, ESCO2, C2orf15, OGA, ADGRG6, CMKLR1, LAPTM4B, AGO3, RAD54B, CCDC150, EIF5B, RAB6A, WFDC3, DDX18, ARSK, TRIP11, ACADSB, ADAM10, LRRC8C, ALKAL1, B3GALNT2, RAE1, RBBP6, TNFRSF9, GLYR1, C9orf72, GPATCH1, KIF14, MANBA, TRPC4AP, RAB21, ABCA10, IQGAP2, CTNNBL1, SH3RF1, UBE2F, IMPACT, MRPL3, PCNX4, TTC1, UGDH, ADGRV1, CHODL, HSPA4L, GLG1, ME1, DNTTIP1, VDAC1, YAP1, FRK, DYNC1I2, NFXL1, EIF4E, UNC50, ELN, TTC27, PSMB5, HIF1A, FAM107B, MTAP, KMT2C, SCFD1, ULK4, COMMD7, ATP13A3, SLC5A1, CCT7, EIF2AK1, CCDC180, KLHL2, VPS13A, MLLT6, SF3B1, IPO8, UTRN, RNF10, NBR1, RPS27A, RYR3, TAF15, CHAF1B, UBAP2L, APOC1, KLHL23, RNF114, RCHY1, TARS3, CUX1, FUBP3, SNRNP40, ARV1, PSMD7, TTC5, TRIM37, PIBF1, PDHX, DLG1, RPN2, EPG5, TMEM63A, ESRP1, CFTR, INKA2, SNRNP48, TRDMT1, TSR1, GGH, COL9A1, NCOR1, KMT2E, GCFC2, BMAL1, LRRC27, ITPRIPL2, HSP90AB1, ZNF266, RPS27L, SOX6, PRPF40A, ABHD18, PDK1, NEURL4, TM9SF3, STAU1, RSU1, GIPC1, ARFGAP2, STK32A, FUS, NEDD4L, TXNDC9, TBC1D1, TARBP1, RALGAPB, ARMH1, EXD2, COQ6, PTGS2, PRRC1, USP13, RIC8B, EML6, VPS36, SLC18B1, COX6B1, MEIS2, SLC25A26, CDC16, PAN2, DIAPH1, MMUT, AP4M1, ARID2, ZWILCH, RECQL5, CERT1, RNF5, AGA, PLK4, CTDSPL2, CAMK2B, TMEM106A, SGIP1, GDI2, UBAC2, RAI1, CLASRP, DNAH2, SGCB, MKRN2OS, RAB1A, FGD2, SLC9A8, FGD4, CCNT1, DOCK4, ARHGAP28, SSC5D, FAM161A, SGCE, STAB2, CTSC, SAAL1, LCORL, RTTN, FNTB, GIMAP2, PRPF18, ENPP3, DYM, SUPT20H, EYA3, QPRT, DPM1, RBFOX1, CENPP, SLC71A1, NFATC2, PAIP1, RBL1, HM13, MDM2, TOR3A, EPHB2, TNIP3, RPL7, IL34, LYRM2, NDUFA3, DENND4C, INTS8, CCDC33, PIGU, SPDL1, ABCC5, SNX17, APOA2, IPO11, DTNBP1, MRPL13, METTL8, KLC1, MYO5A, TMBIM6, ZC3H14, ALG9, YBEY, VAPA, REG1A, SKIC3, IL1RAP, SNX7, DDI2, ILDR1, TTC13, XRN1, LRPPRC, MRPL45, STK4, CENPL, TRAPPC8, TET2, SLC25A27, GALNT5, TTLL5, ACADM, PUM3, HNRNPK, ITCH, CFAP298-TCP10L, CUL4A, ESYT2, NAA25, MAK16, NEU1, SASS6, RBM6, SLC38A11, KLF5, ZCCHC8, MT1X, ESR2, NUBPL, SAR1B, MGA, ATP9A, KCNRG, KDELR2, ZNF79, MRPS5, STAT4, TBC1D8, CEP70, SMAP1, TAF2, ARL14EP, LRP1B, RAB27A, GSR, FANCD2OS, NIPSNAP2, NAALADL2, ATAD5, LGALS3, VAMP5, NLRC3, KNTC1, FABP1, HMGB1, EIF3J, SYT17, CYB5R4, SLC16A10, CRCP, APBB1IP, HEXA, ICE2, CSDE1, TMEM150C, PLA2R1, MTUS1, USP34, TRIO, VPS53, C4orf46, COP1, AK7, SNRPD1, STXBP5, DNAH10, ZDHHC20, KNL1, SEH1L, PRPF19, PSMA1, GTF2A2, SHPRH, RIGI, ZNF169, MIS18BP1, ASB3, RC3H1, ARPC3, JAK2, DNAJC13, RPP14, TSLIG1, METTL14, NIPBL, TRAK2, SLC2A13, DEPDC1, YTHDC2, NEIL3, DPY19L3, SCN9A, TATDN3, CPE, NQO2, ACSL5, LSM14B, NRAS, KIAA1586, LIMCH1, AFG1L, ABCD2, ALPK1, CCDC88A, PHYH, MINDY2, FAM114A1, ATP6V1D, TOR1B, CATSPERB, CREBBP, ATOH1, FERRY3, TANC1, EPS15, WRN, DSP, PRPF39, GEMIN2, FRAS1, PDS5A, RPS21, ERAP2, FHAD1, ITGB3BP, CCDC47, GNPTAB, ELL3, HYAL1, PRIMPOL, FAM216A, PDS5B, CENATAC, NDFIP2, ADAMTS9, POLE2, USPL1, IK, ATPAF2, TGFBR2, MSRB3, OSCAR, KIF5B, TRMU, DECR2, GSTA4, ANO1, B2M, RNLS, NDUFC2, CD48, NCOA6, DOCK10, LLPH, FREM2, WDR1, SNRPC, ATG2B, WDR41, TRIM69, ZNF480, NCAPG, ATP9B, COPA, ANO10, FLOT1, MARK3, CDC6, GPR85, HERC6, CATSPERG, ASPH, FAHD1, TMEM263, TPX2, PSTK, CBX3, COG6, ITGAX, KIAA1328, DNAJC16, CTSW, C11orf65, RPL30, RFC5, NFKB1, PTCH1, MASTL, ZC2HC1C, SLC25A13, RPAIN, TVP23A, GAREM1, COA6, PHKB, SCRN3, TTC3, U2SURP, MCUB, MAP3K20, RGS12, DMXL2, GSPT1, SOSTDC1, CHORDC1, PRR14L, SLC12A2, ABCF1, PBLD, CPNE1, EIF1B, PDLIM5, NFIA, KARS1, LAMP1, POLQ, RPL31, CMAS, EIF4E3, TBC1D5, NEK1, IQCH, ZNF573, GABRP, EXO1, ZMYM2, ADH1C, TRMT44, IBTK, FYB1, PLPP1, GOLIM4, YBX1, TIPRL, SLC7A11, MAP3K13, CADPS, ELF1, EML5, ZBTB25, ZNF217, UBR1, ATP2B1, FNBP1, RFC3, PNO1, RBM27, RAP1B, RPAP3, RBM39, RAD23B, VPS54, BMPR2, DCAF13, CENPE, TMEM161B, IER3IP1, FHIP1A, BRK1, INTS12, CTSV, MPHOSPH8, VPS37A, MRPL19, MCTP2, ANXA11, ADAMTS6, C2CD3, BICDL2, DGLUCY, ZDHHC14, CHD1, GLS, PSMD1, KIF1B, JMJD1C, OTUD4, DCTN2, KNOP1, AFTPH, PUS7, PON3, PBK, KYNU, TAGLN2, LRRC36, PARP9, TPM4, XPO5, PSPH, DTL, SCLT1, SNX24, PLCB4, DAPP1, ATP6V0E1, RBM26, QTGAL, ROCK2, ZC3H10
Column: supplementary_table_4_bbaf219.xlsx-CRC-gene

Genes (344): SLC25A13, RO60, ARFGAP2, EFCAB7, SLC26A5, GLMN, SLC35A1, KPNA5, CATSPER3, FAT1, LTBP3, PCDHGA5, GPD2, SNAPC3, RBPMS, MTFR1, EIF4E, SEC63, TLN2, KNOP1, BPIFB1, VSIG2, CASP5, NEIL3, CCDC13, RTTN, IQCB1, NAE1, SLC35F5, SAMM50, ABCC4, STYX, ETFBKMT, RAP1GDS1, CTNNBL1, CIBAR2, TP53BP2, AGPAT1, TMIGD3, NGLY1, ERLIN2, SLC22A9, LTN1, TNFRSF11A, FBRS, SMARCAD1, MYH15, PLK4, NIPBL, AIP, B3GLCT, GON4L, CHAF1B, ICE2, COQ3, BACH1, PCDHGA2, CEP128, PLEKHH2, SLITRK3, SEC31A, CFAP221, HARS2, USP8, TMCO1, PHF20, GSR, TNNT3, SLC1A3, CCNA2, RPS6KA2, INTS9, SLCO1B1, MYH10, NUP58, PRPF18, CEP164, LIN9, THUMPD1, CHUK, ESAM, ZWILCH, SCN11A, ZNF197, RAD51AP1, CPE, CDK7, FOXF2, DPF3, APBB1IP, RAB3D, PON3, PIAS2, PPP1R10, PRTFDC1, GRSF1, FBXO22, LAMP1, TTF2, BRD8, KCNRG, CUX1, DEPDC1B, CYB5R4, RABGAP1L, C11orf65, NAA25, RAB3GAP2, ZCCHC4, CCDC171, RNF19B, GPR180, A2M, SLC12A2, ILKAP, ASAP1, POGZ, ABCF1, MARCKS, RPAIN, FAM81A, RNF5, ADAM9, IPMK, HIBCH, IARS2, PTPN22, GARRE1, ESCO2, TRUB1, FIG4, DQX1, CHD3, PCDHGB2, ASPH, IL27, PHACTR4, RIOX2, STAP2, TOMM40, SPATA18, WDR47, DDX20, IL7, RCOR1, CCNF, PCDHGB3, CD226, GTF2A2, FIP1L1, TTC38, PCNX4, TOM1L1, RALGAPB, WDR36, CACHD1, NRCAM, ROBO2, MFSD8, NAB1, SLC7A2, DUS2, NOC3L, CYP20A1, IFNG, DNAAF9, MMS22L, NFXL1, ERBIN, DIABLO, RWDD4, CTSC, MTAP, CCDC157, GPR21, IL34, SUPV3L1, ZNF518A, MUC15, TNFRSF18, HELLS, ATRIP, CERT1, PCDHGA1, LARS2, MRE11, SGK3, B3GALNT2, SRBD1, RNF20, COBLL1, NCAPG, TRIB2, PCTP, CENPE, PGAP1, SMAD4, ACACB, ADAM10, ZNF354A, OTUD4, TTC14, C6orf136, GOLGA7, PRDX3, RETREG1, BRCA2, CNOT2, GFM1, RPP14, LMAN1, DBT, KLHL28, NLN, SCN9A, SCO1, DMRTA1, WDR41, COL24A1, RNF215, RPF1, SLC23A2, SLC10A1, DNAJC17, POFUT1, PARP11, UGP2, MT1H, GEMIN2, CRTC1, CAB39L, CYP4F12, RIC8B, L2HGDH, TNKS2, CSPP1, KALRN, NDUFC2, RECK, VOPP1, ATP6V0A4, ETNPPL, POLR2J, DLAT, SLC9A8, ADAMTS18, LGALS8, HIP1, WDR12, PCNT, DST, SCFD1, MZT1, SKIC3, CD8B, SMOC1, ATP8A1, PDE10A, THRB, FREM2, SMAD1, MTIF2, PRDM2, APOE, COPS4, TTN, NCOA6, ADGRE1, RERE, KIF11, IPO13, TUBGCP5, ACTN2, NCOA3, NMD3, IMPG1, UBA6, LAMA4, RPAP2, USP48, SESN1, GTPBP8, NRBP1, NUB1, CEP152, ARV1, DNAH10, TRMT44, CORT, NCAPD3, SLC26A4, JAKMIP1, SLC25A38, ESYT3, SH3RF2, HADH, PAQR3, TGFBR2, PCDHGA6, KLHL5, CCDC66, METTL25, HSPH1, LRRC40, TRIO, IL20RA, C2orf42, EIF2B3, EPC2, CHRNE, UBA2, DNTTIP1, CEP83, POR, BRIP1, AIM2, FNTB, LONRF1, MYO5C, BCKDHB, VPS4B, CA13, RNF24, RNF10, ITM2B, SCGN, LAMC1, ZNF280D, VCP, ZNF660, UMPS, RELCH, SCAI, POLR1B, MYO10, LRRIQ1, ASPM, GLS2, CASKIN2, COXFA4L3, R3HDM2, MYO5B, TPMT, ELAPOR2
Column: supplementary_table_4_bbaf219.xlsx-STAD-gene

Genes (98): PALD1, NINL, ATXN7L1, TLCD4, WIPI2, TNKS2, PRRC1, PDLIM5, RELN, COX16, UBA2, TTC6, ZKSCAN7, GPATCH1, NSF, DYNC1I2, TAF9, THADA, DCAF10, SKIC3, CASD1, ERAP2, RFC4, TFAM, TAFA5, NEO1, ANO10, KCNK1, TXNDC9, ASPH, NTAQ1, IARS2, FAM120AOS, GALC, RALGAPB, PSMF1, RBM6, KIF13B, ALDH9A1, SDF2, LAPTM4B, PRTFDC1, HMGN1, PRKCI, TESPA1, AGA, MRE11, MEIS1, ATP5F1E, FXR1, THRB, PRKDC, NT5DC1, ERAP1, IREB2, HDAC2, RNLS, KLC4, PPM1B, ZMYM4, TFAP2C, FAM120A, SMAP1, CEP164, NPTX2, RAB3GAP1, SENP7, FAHD1, CDK5RAP1, SEC31A, MSH6, NRAP, SPC24, PDS5A, ABCF1, IFT122, BLTP3B, ZBTB41, LTN1, SPAG16, EXT1, ZFP3, UCHL1, ANKRD31, PRELID2, ADAM32, MLH1, RIOX1, LIPJ, VOPP1, MTMR14, CAMK2D, MARK3, MBD4, BRPF1, SHOC1, TRAPPC4, LMAN1
Column: supplementary_table_4_bbaf219.xlsx-UCEC-gene

Paper: PMC12096010
